Paper: PMC12422901
Gene lists read by software from the paper's tables and supplementary files (Rummagene). Names were converted to human gene symbols, whatever the organism studied; row order is not kept.

Column: fimmu-16-1616781.nxml-Table_2-Alemtuzumab_T2_vs__Alemtuzumab_T1
Genes (34): CFL1 CALU FETUB SAA2 SPP2 ECM1 F2 ICAM2 F5 JCHAIN ALB CADM1 PRSS1 A1BG VTN TPM4 TMSB4X LTBP1 FGG PDLIM1 CFI PPIA FBLN1 TPM3 MBL2 SSC5D PCSK9 APOA1 ICAM1 IGFBP3 CFHR5 IGFBP2 PPBP PFN1

Column: fimmu-16-1616781.nxml-Table_3-ATG_T2_vs_ATG_T1
Genes (21): MCAM SERPINF2 ECM1 CFHR2 AZGP1 C1QA C3 SERPINA5 LYVE1 F2 LRG1 LYZ C1QB ALB AGT VTN ITIH1 CFH TMSB4X PZP C1R

Column: DataSheet1.docx-1-Alemtuzumab_T1_vs_No-induction_T1
Genes (87): C1RL PRG4 LYVE1 LTF APOE ICAM2 APOA4 GPLD1 NRP1 NCAM1 C1orf56 C1QB CNDP1 FN1 IGFALS MASP2 JCHAIN CFD APOA1 BTD LTBP1 MMP2 NID1 C5 PON1 AFM LCAT APOB C3 LYZ C4BPA TTR SERPINC1 ALDOA ICAM1 C1R PROC AGT LCP1 F11 SBSN SERPINA6 FBLN1 PEBP4 HP SLPI SERPINA3 PROS1 ITIH2 SERPIND1 C4B_2 SSC5D SERPINA10 APOD SERPING1 CPN2 ITIH1 PRSS1 CAVIN2 PTGDS FCGBP ORM1 SERPINA7 ITIH3 C8G ALB SERPINA4 MMRN1 CLEC3B SERPINA5 IGFBP2 CLU KNG1 SERPINF2 HPX CRTAC1 C4A C1QA BLVRB CPB2 IGFBP4 IGLL5 F13B CP CFH ENPP2 SERPINF1

Column: DataSheet1.docx-2-Alemtuzumab_T1_vs_ATG_T1
Genes (46): C1RL ITIH1 VTN SERPINA6 PDLIM1 CFH AZGP1 APOB IGFALS JCHAIN GPLD1 LTF LCAT C1QA HPX TTR C4B_2 ALDOA FN1 LYVE1 C5 IGLL5 C8G C1R SERPINA5 CFHR2 SERPING1 ITIH2 ENPP2 AFM C1QB APCS C4A ITIH3 CP TFRC MAN1A1 LYZ FBLN1 C3 SERPIND1 SERPINF2 SERPINA7 ECM1 GLIPR2 AGT
